Gene lists read by software from the paper's tables and supplementary files (Rummagene). Names were converted to human gene symbols, whatever the organism studied; row order is not kept.

Genes (1803): AAK1, ABCB7, ABCE1, ABCF1, ABHD5, ABI1, ABI3, ABRACL, ACADVL, ACBD6, ACO2, ACP2, ACP5, ACSF3, ACSL1, ACSL3, ACTB, ACTN1, ACTN4, ACTR2, ACTR3, ADA, ADA2, ADAP2, ADAR, ADCY7, ADD3, ADGRE5, ADISSP, ADM, ADPGK, AFF1, AFF4, AFG3L2, AGFG1, AGTPBP1, AGTRAP, AHNAK, AHR, AIDA, AIF1, AIG1, AKAP9, AKR1A1, AKR1B1, AKR7A2, ALDH1A1, ALDH2, ALG13, ALKBH7, ALOX5, ALOX5AP, ANAPC11, ANAPC16, ANAPC5, ANKH, ANKRD10, ANKRD11, ANKRD13D, ANKRD28, ANKRD44, ANP32A, ANP32B, ANXA1, ANXA2, ANXA6, AOAH, AP1G1, AP1S2, AP2M1, AP2S1, APBB1IP, APEX1, APLP2, APOBEC3A, APOL3, APOL6, APRT, AQP9, AREG, ARF1, ARF3, ARF4, ARF5, ARFIP1, ARGLU1, ARHGAP25, ARHGAP26, ARHGDIB, ARHGEF1, ARHGEF40, ARID1B, ARID4B, ARL4A, ARL4C, ARL5B, ARL6IP5, ARLN, ARMCX3, ARPC1B, ARPC2, ARPC5, ARPC5L, ARRB1, ARRB2, ARRDC1, ASAH1, ASAP1, ASH1L, ASPH, ATF3, ATF5, ATF7IP, ATG16L2, ATG2A, ATG3, ATM, ATOX1, ATP1A1, ATP1B1, ATP1B3, ATP2B1, ATP5F1A, ATP5F1B, ATP5F1C, ATP5F1D, ATP5F1E, ATP5MC1, ATP5MC2, ATP5MC3, ATP5MF, ATP5MG, ATP5MJ, ATP5MK, ATP5PB, ATP5PD, ATP5PF, ATP5PO, ATP6AP2, ATP6V0D1, ATP6V1B2, ATP6V1F, ATP6V1G1, ATRAID, ATXN10, ATXN2, AUP1, AURKAIP1, AVPI1, AZI2, AZIN1, B2M, BACH1, BAG1, BAG4, BASP1, BATF3, BAZ1A, BBLN, BCL11A, BCL2A1, BCL2L11, BCLAF1, BID, BIRC3, BLOC1S1, BLVRA, BLVRB, BNIP3L, BOD1L1, BORCS5, BPTF, BRD2, BRI3, BRK1, BST1, BST2, BTBD7, BTF3, BTF3L4, BTG1, BTG2, C12orf57, C19orf38, C19orf53, C1D, C1QA, C1QB, C1QBP, C1QC, C1orf162, C1orf54, C2, C3AR1, C5AR1, C5AR2, CACUL1, CACYBP, CALCOCO2, CALHM6, CALM1, CALM2, CALR, CAMK1, CAMK2D, CAP1, CAPG, CAPN2, CAPNS1, CAPZB, CARD16, CARD19, CARD8, CARS2, CASP1, CAST, CAT, CBR1, CBX3, CBX4, CBX6, CCDC59, CCDC69, CCDC71L, CCDC85B, CCDC88C, CCL3, CCL3L1, CCL4, CCNDBP1, CCNI, CCNL1, CCNY, CCPG1, CCR1, CCT3, CCT5, CCT6A, CCT8, CD14, CD164, CD1C, CD1D, CD300A, CD300C, CD300E, CD300LB, CD300LF, CD36, CD37, CD4, CD40, CD44, CD47, CD48, CD52, CD53, CD63, CD68, CD69, CD7, CD74, CD79B, CD81, CD83, CD84, CD93, CD99, CDA, CDC37, CDC42, CDC42SE1, CDC42SE2, CDIP1, CDK19, CDKN1A, CDKN1B, CDKN1C, CDKN2D, CDV3, CEBPA, CEBPB, CEBPD, CELF2, CERS6, CERT1, CES1, CFD, CFL1, CFLAR, CFP, CH25H, CHCHD10, CHCHD2, CHD1, CHD2, CHD4, CHML, CHMP1B, CHMP2A, CHMP3, CHMP4A, CHP1, CHST2, CIB1, CIITA, CIMAP1B, CIRBP, CIRSR, CISD1, CITED2, CKAP4, CKB, CLCN7, CLEC10A, CLEC12A, CLEC2B, CLEC4D, CLEC7A, CLIC1, CLMN, CLNS1A, CLPTM1L, CLTA, CMC1, CMC2, CMKLR1, CMPK2, CMTM6, CMTM7, CNBP, CNDP2, CNN2, CNOT6L, CNPY3, CNTRL, COA4, COMMD10, COMMD6, COMT, COPS9, COPZ1, CORO1A, CORO1B, COTL1, COX17, COX4I1, COX5A, COX5B, COX6A1, COX6C, COX7A2L, COX7B, COX7C, COX8A, COXFA4, CPD, CPEB4, CPPED1, CPSF6, CPVL, CR1, CREB5, CREBL2, CREBRF, CREG1, CRIP1, CRISPLD2, CSF1R, CSF2RA, CSF3R, CSK, CSNK1A1, CSRNP1, CST3, CSTA, CSTB, CTDSP1, CTNNA1, CTNNB1, CTSB, CTSC, CTSD, CTSH, CTSZ, CUTA, CX3CR1, CXCL16, CXCL2, CXCL3, CXCL8, CXCR4, CYBA, CYBB, CYC1, CYP1B1, CYP27A1, CYRIB, CYTH1, CYTH4, CYTIP, DAD1, DAP3, DAPK1, DAZAP2, DBI, DBNL, DDIT3, DDIT4, DDX17, DDX18, DDX21, DDX24, DDX3X, DDX5, DECR1, DEDD2, DEF6, DEGS1, DEK, DENND3, DENND4B, DERL1, DGKZ, DGUOK, DHRS4L2, DHRS7, DHRSX, DIAPH1, DICER1, DMXL2, DNAJB6, DNAJC1, DNAJC15, DNASE2, DNPEP, DNPH1, DOCK10, DOCK11, DOCK2, DOCK8, DOK2, DPEP2, DPP7, DPYD, DRAM2, DRAP1, DRC8, DSTN, DUSP1, DUSP2, DUSP6, DYNC1H1, DYNC1LI1, DYNLL1, DYNLT1, EAF1, ECH1, ECHS1, EDF1, EEF1A1, EEF1B2, EEF1D, EEF2, EFHD2, EGR1, EHBP1L1, EHD1, EHD4, EID1, EIF1, EIF1AX, EIF2AK2, EIF2S1, EIF2S2, EIF3F, EIF3G, EIF3J, EIF3K, EIF3L, EIF4A2, EIF4A3, EIF4E, EIF4E2, EIF4EBP1, EIF4EBP2, EIF4G2, EIF4H, EIF5, EIF5A, ELF1, ELF4, ELOB, ELOVL1, ELOVL5, ELP5, EMB, EMP3, ENO1, ENOPH1, ENY2, EP300, EPB41L2, EPB41L3, EPRS1, EPSTI1, EREG, ERICH1, ERP29, ERP44, ESRRA, ETFA, ETS2, EVI2A, EVI2B, EVL, EXOSC1, EZR, F13A1, F5, FABP5, FADS1, FAM110A, FAM133B, FAM162A, FAM174C, FAM50A, FAM78A, FAU, FBP1, FBXL5, FBXO6, FCAR, FCER1G, FCGR1A, FCGR2A, FCGR3A, FCGRT, FCN1, FDPS, FEZ2, FFAR2, FGD2, FGR, FIBP, FIS1, FKBP2, FLII, FLNA, FLOT2, FMNL2, FNBP1, FNDC3B, FNIP1, FOS, FOSB, FOSL2, FOXP1, FPR1, FRAT1, FRYL, FTH1, FTL, FUBP1, FUOM, FUS, FYB1, FYN, G0S2, GABARAPL1, GADD45B, GADD45GIP1, GALK1, GAPDH, GAPVD1, GAS6, GAS7, GATAD2A, GBP1, GBP5, GCA, GCH1, GDE1, GDI2, GGCT, GHITM, GIMAP1, GIMAP4, GIMAP6, GIMAP7, GLG1, GLIPR1, GLIPR2, GLRX, GLUL, GM2A, GMFG, GNA13, GNAI2, GNAS, GNB2, GNG2, GNG5, GNL1, GNLY, GNS, GOLGB1, GPAT3, GPBAR1, GPBP1, GPR183, GPR65, GPRIN3, GPSM3, GRHPR, GRINA, GRK2, GRK6, GRN, GSDMD, GSN, GSR, GSTK1, GSTP1, GTF2A2, GTF2F1, GTF2F2, GTF2H5, GTF3A, GTF3C6, GTPBP6, GUK1, GUSB, H1-10, H1-2, H2AJ, H2AZ1, H3-3A, H3-3B, HADHA, HAGH, HAPSTR1, HBEGF, HCAR2, HCK, HCST, HDGF, HDLBP, HEBP2, HECA, HERC1, HERC5, HERPUD1, HES1, HES4, HHEX, HIGD2A, HINT1, HIPK2, HLA-A, HLA-B, HLA-C, HLA-DMA, HLA-DMB, HLA-DOA, HLA-DPA1, HLA-DPB1, HLA-DQA1, HLA-DQB1, HLA-DRA, HLA-DRB1, HLA-DRB5, HLA-E, HLA-F, HMGA1, HMGB2, HMGN2, HMGN3, HMOX1, HNMT, HNRNPA1, HNRNPA2B1, HNRNPAB, HNRNPC, HNRNPD, HNRNPDL, HNRNPF, HNRNPH1, HNRNPK, HNRNPL, HNRNPM, HNRNPR, HNRNPU, HNRNPUL1, HOOK3, HP1BP3, HSD17B10, HSD17B11, HSP90AA1, HSP90AB1, HSP90B1, HSPA1A, HSPA5, HSPA8, HSPA9, HSPD1, HSPE1, HTT, ICAM2, ICAM3, ICAM4, ID1, ID2, IDH2, IDI1, IDS, IER2, IER3, IER5, IER5L, IFI16, IFI30, IFI44L, IFI6, IFIT2, IFITM1, IFITM2, IFITM3, IFNGR2, IFRD1, IFT57, IGF2R, IGSF6, IK, IKZF1, IL10RA, IL13RA1, IL17RA, IL1B, IL1RN, IMP3, ING4, INSIG1, INTS6, IQGAP1, IQGAP2, IRAK1, IRAK3, IRF1, IRF2BP2, IRF7, IRF8, IRS2, ISG15, ISG20, ITGA4, ITGAL, ITGAM, ITGAX, ITGB1, ITGB2, ITM2B, ITPA, ITPK1, ITPRID2, IVNS1ABP, JAK1, JAK2, JAML, JARID2, JMJD1C, JMY, JOSD1, JOSD2, JPT1, JTB, JUN, JUNB, JUND, KANSL1, KARS1, KCNK6, KCTD12, KDELR1, KDM1B, KDM5A, KDM6B, KDM7A, KDSR, KGD4, KIAA0319L, KIAA0930, KIF1B, KIF20B, KIF2A, KIF5B, KLF10, KLF11, KLF13, KLF2, KLF3, KLF4, KLF6, KLF9, KLHDC3, KLHL15, KMT2A, KPNA2, KPNA3, KPNB1, KRAS, KRT10, KRTCAP2, KXD1, LAMP2, LAMTOR1, LAMTOR2, LAMTOR4, LAMTOR5, LAP3, LAPTM5, LAT2, LCP1, LCP2, LDHA, LDHB, LEPROTL1, LFNG, LGALS1, LGALS2, LGALS3, LGALS3BP, LILRA1, LILRA2, LILRA5, LILRB2, LILRB3, LIMD2, LIPA, LITAF, LMNA, LMO2, LMO4, LPAR6, LPCAT2, LRP10, LRPAP1, LRRC25, LRRFIP1, LRRK1, LRRK2, LSM10, LSM4, LSM7, LSM8, LSP1, LST1, LTA4H, LTB, LTBR, LY6E, LY86, LY96, LYN, LYRM2, LYRM4, LYST, LYZ, M6PR, MACROH2A1, MAF1, MAFB, MAFF, MAFG, MAGED2, MALT1, MANBA, MAP1LC3B, MAP2K2, MAP2K3, MAP3K1, MAP3K2, MAP3K20, MAPK6, MAPKAPK3, MARCKS, MARCKSL1, MARCO, MARK2, MARK3, MAT2A, MBD2, MBD4, MBP, MCEMP1, MCL1, MCM5, MCTS1, MDH2, MDM2, MECP2, MEF2D, MEGF9, METRNL, METTL9, MGAT1, MGLL, MGST1, MGST3, MICAL1, MICOS13, MID1IP1, MIF, MIF4GD, MIS18BP1, MITD1, MKRN1, MLEC, MLF2, MMP24OS, MNDA, MOB1A, MPEG1, MPHOSPH6, MPP1, MPP7, MRFAP1, MRPL20, MRPL3, MRPL32, MRPL33, MRPL4, MRPL41, MRPL51, MRPL52, MRPS12, MS4A4A, MS4A6A, MS4A7, MSL1, MSN, MSR1, MSRB1, MT-ATP6, MT-CO1, MT-CO2, MT-CO3, MT-CYB, MT-ND1, MT-ND2, MT-ND3, MT-ND4, MT-ND4L, MT-ND5, MT2A, MTCH1, MTDH, MTHFD2, MTIF3, MTMR3, MTMR6, MTPN, MTSS1, MVP, MX1, MXD1, MYADM, MYCBP2, MYDGF, MYH9, MYL12A, MYL12B, MYL6, MYO1G, MYO9B, MZT2B, N4BP2L2, NAA38, NAAA, NACA, NACC2, NAGA, NAGK, NAIP, NAMPT, NANS, NAP1L1, NAPA, NARF, NBDY, NCF2, NCOA4, NDFIP1, NDRG1, NDUFA1, NDUFA12, NDUFA13, NDUFA2, NDUFA6, NDUFAB1, NDUFB1, NDUFB10, NDUFB2, NDUFB3, NDUFB4, NDUFB5, NDUFB8, NDUFC2, NDUFS5, NDUFS6, NDUFS7, NDUFS8, NDUFV1, NDUFV2, NDUFV3, NECAP2, NEMF, NENF, NEU1, NFAM1, NFAT5, NFE2, NFKBIA, NFKBIZ, NFYC, NHP2, NINJ1, NIPBL, NKG7, NKTR, NME1, NONO, NOP10, NOP53, NOP56, NOTCH2, NPC2, NPM1, NQO2, NR3C1, NR4A1, NR4A2, NR4A3, NRIP3, NSA2, NUB1, NUBP2, NUCB1, NUCKS1, NUCLEOLIN, NUDCD2, NUDT1, NUDT5, NUFIP2, NUP153, NUP93, NXT1, OAS2, OASL, OAZ1, OAZ2, OCIAD1, OLIG1, ORAI1, ORAI2, ORMDL1, OS9, OSBPL8, OSER1, OSTC, OSTF1, OTUD1, OTULINL, OXA1L, P2RX4, P2RY13, P4HB, PA2G4, PABPC1, PABPC4, PADI4, PAFAH1B1, PAG1, PAIP2, PAK1, PAK2, PARP14, PARP8, PARVB, PARVG, PCBP1, PCBP2, PCGF5, PCNX4, PDAP1, PDCD6IP, PDE4B, PDIA3, PDIA6, PDK1, PDLIM2, PDLIM5, PDXK, PEA15, PEBP1, PECAM1, PEPD, PFDN5, PFKFB3, PFN1, PGAM1, PGD, PGK1, PGLS, PHACTR1, PHB1, PHB2, PHKB, PHLDA2, PHPT1, PIAS1, PID1, PIGBOS1, PIK3IP1, PILRA, PIM3, PIN1, PIP4K2A, PKM, PKN1, PLAC8, PLAUR, PLBD1, PLCB2, PLD3, PLEK, PLEKHB2, PLIN2, PLK2, PLK3, PLSCR1, PLXDC2, PLXNB2, PMAIP1, PML, PMVK, PNISR, PNPLA6, PNRC1, POLK, POLR1F, POLR2E, POLR2I, POLR2L, POMP, POU2F2, PPA1, PPCDC, PPDPF, PPIA, PPIB, PPIF, PPM1F, PPM1N, PPP1CA, PPP1R12C, PPP1R14B, PPP1R15A, PPP1R18, PPP1R2, PPP2R5C, PPP4R3A, PPP6R1, PPT1, PRCP, PRDX6, PRKAG2, PRKAR1A, PRKCD, PRMT1, PRMT2IP, PRMT9, PRNP, PRP4K, PRPF38B, PRPF40A, PRRC2C, PSAP, PSMA2, PSMA4, PSMA5, PSMA7, PSMB1, PSMB2, PSMB3, PSMB4, PSMB5, PSMB6, PSMB8, PSMC3, PSMC4, PSMD13, PSMD2, PSMD4, PSMD8, PSMD9, PSME1, PSME2, PSMG2, PTAFR, PTCH2, PTEN, PTGES3, PTGS2, PTMA, PTP4A2, PTPN1, PTPN18, PTPN6, PTPN7, PTPRC, PTPRE, PTX3, PYGL, PYURF, QKI, QPCT, QSOX1, RAB11FIP1, RAB1A, RAB20, RAB21, RAB27A, RAB2A, RAB31, RAB32, RAB5A, RAB7A, RABAC1, RABL6, RAC1, RAC2, RACK1, RAD23A, RALB, RANBP1, RAP1A, RAP1B, RAP2B, RASA4, RASGEF1B, RASGRP2, RASSF5, RB1CC1, RBBP6, RBIS, RBM25, RBM3, RBM39, RBM42, RBM47, RBM8A, RBMS1, RBMX, RBP7, RBPJ, RBX1, RCC2, RECK, REL, RETN, REX1BD, RFLNB, RGS10, RGS18, RGS19, RGS2, RHOB, RHOC, RHOG, RHOQ, RHOT1, RILPL2, RIN3, RIOK3, RIPK2, RLF, RMND5A, RNASE2, RNASEH2B, RNASEH2C, RNASET2, RNF114, RNF144B, RNF149, RNF213, RNF5, RNH1, ROCK1, RPL10, RPL10A, RPL11, RPL13, RPL13A, RPL14, RPL15, RPL17, RPL18, RPL18A, RPL19, RPL21, RPL22, RPL23, RPL23A, RPL24, RPL26, RPL27, RPL27A, RPL28, RPL29, RPL3, RPL30, RPL31, RPL32, RPL34, RPL35, RPL35A, RPL36, RPL36A, RPL36AL, RPL37, RPL37A, RPL38, RPL39, RPL4, RPL41, RPL5, RPL6, RPL7, RPL7A, RPL8, RPL9, RPLP0, RPLP1, RPLP2, RPN2, RPS10, RPS11, RPS12, RPS13, RPS14, RPS15, RPS15A, RPS16, RPS18, RPS19, RPS2, RPS20, RPS21, RPS23, RPS24, RPS25, RPS26, RPS27, RPS27A, RPS27L, RPS28, RPS29, RPS3, RPS3A, RPS4X, RPS5, RPS6, RPS6KA3, RPS6KA4, RPS7, RPS8, RPS9, RPSA, RRAS, RRBP1, RRP12, RRP7A, RSL1D1, RSL24D1, RSRC2, RSRP1, RTCA, RTF2, RTN1, RTN3, RWDD1, S100A10, S100A11, S100A12, S100A4, S100A6, S100A8, S100A9, S1PR4, SAMD4B, SAMD9, SAMD9L, SAMHD1, SAMSN1, SAP30, SARAF, SASH1, SAT1, SAT2, SBNO1, SCAF11, SCAND1, SCARB2, SCIMP, SCLT1, SCML1, SCNM1, SCPEP1, SDCBP, SDF2L1, SDHA, SDHB, SDSL, SEC11A, SEC14L1, SEC61G, SECTM1, SELL, SEMA4A, SENP6, SERBP1, SERF2, SERINC3, SERP1, SERPINA1, SERPINB1, SERPINB6, SERPINB9, SERPING1, SERTAD2, SESN1, SET, SETDB2, SF1, SF3B6, SFMBT2, SFPQ, SFT2D1, SFT2D2, SGK1, SGPP1, SH2B3, SH3BGRL, SH3BGRL3, SH3BP2, SH3GLB1, SH3KBP1, SHFL, SHISA5, SHKBP1, SHTN1, SIDT2, SIGLEC1, SIGLEC10, SIL1, SKIL, SKP1, SLAMF7, SLC11A1, SLC12A6, SLC12A9, SLC15A3, SLC16A3, SLC20A1, SLC25A11, SLC25A33, SLC25A36, SLC25A37, SLC25A5, SLC25A6, SLC2A3, SLC2A6, SLC31A2, SLC35B2, SLC35F6, SLC39A1, SLC39A10, SLC3A2, SLC43A2, SLC6A6, SLC7A7, SLCO3A1, SLFN5, SMAP2, SMC1A, SMCHD1, SMCO4, SMDT1, SNAP23, SNRPD1, SNRPD2, SNRPD3, SNRPF, SNRPG, SNU13, SNX10, SNX3, SNX6, SNX9, SOCS3, SOD1, SOD2, SON, SORL1, SOX4, SP100, SPAG7, SPAG9, SPCS1, SPCS2, SPCS3, SPECC1, SPEN, SPI1, SPINT2, SPN, SPNS1, SPTAN1, SQLE, SRGN, SRI, SRM, SRP14, SRP9, SRRM1, SRSF10, SRSF11, SRSF3, SRSF5, SRSF6, SRSF7, SSB, SSBP1, SSBP4, SSH2, SSR1, SSR2, SSR4, SSU72, ST13, STAT1, STAT2, STAT3, STING1, STK10, STK11IP, STK17B, STOM, STOML2, STRAP, STX10, STX11, STX12, STX7, STXBP2, SUB1, SULF2, SUMO2, SUN2, SUSD6, SYMPK, SYNGR2, SYPL1, TACC1, TAF12, TAGAP, TAGLN2, TALDO1, TAMALIN, TAOK3, TAP1, TAP2, TAPBP, TAX1BP1, TBC1D10C, TCEA1, TCEAL4, TCF25, TCF7, TCF7L2, TCN2, TCOF1, TENT5A, TES, TESC, TET2, TET3, TFRC, TGFB1, TGFBI, TGFBR2, TGOLN2, TGS1, THBD, THOC7, THUMPD1, TIMM10, TIMM13, TIMM8B, TIMP1, TIPE2, TKT, TLE4, TLE5, TLN1, TLNRD1, TLR2, TM9SF3, TMA16, TMA7, TMBIM6, TMC6, TMED9, TMEM107, TMEM123, TMEM14B, TMEM154, TMEM160, TMEM165, TMEM176B, TMEM179B, TMEM183A, TMEM250, TMEM268, TMEM50A, TMEM50B, TMEM9B, TMSB10, TMSB4X, TMX4, TNF, TNFAIP2, TNFAIP3, TNFAIP8, TNFRSF1B, TNFSF12, TNFSF13B, TNIP1, TOB1, TOMM20, TOMM7, TOP1, TOR3A, TPI1, TPM3, TPM4, TPMT, TPP1, TPRKB, TPT1, TRA2A, TRA2B, TRABD, TRAF3IP3, TRAM1, TRAPPC1, TRAPPC6A, TREM1, TRIB1, TRIM14, TRIM28, TRIM33, TRIM38, TRMT1, TRPS1, TSC22D2, TSC22D3, TSC22D4, TSPAN33, TSPO, TTC19, TTC3, TUBA1A, TUBA1B, TUBA4A, TUBB2A, TUFM, TWF2, TXN, TXN2, TXNDC17, TXNIP, TXNL1, TXNL4A, TYMP, TYROBP, U2SURP, UBA52, UBB, UBC, UBE2D3, UBE2E1, UBE2L6, UBE2R2, UBE2S, UBL5, UBXN1, UBXN11, UBXN2B, UBXN4, UCP2, UFC1, UGCG, UNC119, UPF2, UQCC2, UQCR10, UQCR11, UQCRB, UQCRC1, UQCRC2, UQCRH, UQCRQ, USF2, USP15, USP16, USP47, USP8, UTP3, UTRN, UXT, VAMP5, VAMP8, VAPA, VASP, VCAN, VCP, VDAC1, VDAC3, VEGFA, VIM, VMO1, VMP1, VNN2, VPS28, VPS53, VSIR, VSTM1, VTI1B, WAC, WARS1, WAS, WASF2, WASHC2C, WBP11, WDFY2, WDR1, WDR11, WDR74, WDR83OS, WSB1, XBP1, XPO1, XRCC6, XRN1, YBX1, YBX3, YIF1B, YPEL2, YPEL5, YTHDF2, YTHDF3, YWHAB, YWHAE, YWHAH, YWHAZ, ZBED11, ZBTB10, ZBTB43, ZBTB7A, ZC3H15, ZC3HAV1, ZCRB1, ZDHHC20, ZDHHC7, ZEB2, ZFAND2A, ZFAND5, ZFP36L1, ZFP36L2, ZFR, ZMIZ1, ZNF106, ZNF207, ZNF267, ZNF277, ZNF281, ZNF331, ZNF385A, ZNF703, ZNG1A, ZNHIT1
Column: mmc2.xlsx-Intermediate_Mo_-cluster_V-Unnamed_0

Genes (310): ABI3, ADA, ADGRE5, AIF1, AKNA, ALDH1A1, ALDH2, ALOX5AP, ANKRD28, ANXA1, APLP2, APOL3, ARAP2, ARF6, ARL4A, ARL4C, ARRDC3, ASGR1, ASGR2, ATF3, ATF4, ATG2A, ATP13A3, ATP1B3, ATP2B1, ATP6V1B2, BATF3, BCL2A1, BCLAF1, BID, C5AR1, C9orf78, CALHM6, CAMK1, CAPG, CCL3, CCR2, CD14, CD163, CD1D, CD302, CD36, CD52, CD79B, CD83, CD99, CDKN1C, CEBPB, CFD, CHCHD1, CHMP4B, CHST2, CIRBP, CKB, CKS1B, CLEC4D, CLEC4E, CNPY3, CPVL, CREB5, CREG1, CSF1R, CSRNP1, CSTA, CTNNB1, CTSA, CTSB, CTSC, CTSL, CXCL16, CXCR4, CYBB, CYFIP2, CYP1B1, CYP27A1, CYTIP, DAPP1, DDIT3, DDX21, DMXL2, DNAJC15, DOCK5, DRAP1, DSTN, DUSP2, DUSP5, DUSP6, DYNLL1, DYNLT1, EDEM3, EHD1, EHD4, EML4, ENTPD1, ETF1, ETS2, EVL, FCER1G, FCGR2A, FCGR3A, FCN1, FES, FGL2, FKBP5, FOS, FOXO3, FPR1, FRAT2, FTH1, FYB1, G0S2, GAPDH, GCA, GIMAP4, GIMAP7, GIMAP8, GLIPR2, GLRX, GM2A, GNA13, GPR183, GRN, H2AZ1, HBEGF, HES4, HLA-A, HLA-DMB, HLA-DPA1, HLA-DQA1, HLA-DRB5, HLA-E, HMGB2, HMOX1, HNRNPU, HSP90B1, ICAM2, ID2, IER2, IFI16, IFI30, IFI44, IFI44L, IFI6, IFITM1, IFITM2, IFITM3, IL13RA1, IL17RA, IL1B, IL6R, INSIG1, ITGAX, ITGB2, JAML, JUN, KCTD12, KIAA0319L, KLF2, LAMTOR1, LAP3, LAT2, LGALS2, LILRA5, LMNB1, LRRK2, LST1, LTB, LYN, LYZ, MAFB, MAP3K8, MAPK6, MAPKAPK3, MARCKSL1, MCEMP1, MEF2C, MEGF9, METRNL, METTL9, MGST2, MIDN, MNDA, MPEG1, MRPL11, MS4A4A, MS4A6A, MS4A7, MSRB1, MT2A, MTPN, MTSS1, MX1, MX2, MYO9B, NAGK, NAIP, NAP1L1, NCF1, NCF2, NCOA4, NFIL3, NINJ1, NKG7, NLRP3, NR4A1, NUP214, PAG1, PARP14, PARP9, PCGF5, PDE4B, PER1, PFKFB3, PHF19, PIM3, PKN1, PLAUR, PLBD1, PLK3, PLSCR1, PMAIP1, PNP, PPDPF, PPIF, PPM1N, PRMT2IP, PTAFR, PTCH2, PTGER4, PTP4A2, RAC1, RASGEF1B, RGCC, RHOC, RIPK2, RNASE2, RNASE6, RNASET2, RNF144B, RPL8, RPS19, RPS26, RRAS, RRP7A, RUNX3, S100A10, S100A8, S100A9, SAMHD1, SAMSN1, SAT1, SCPEP1, SDCBP, SELL, SERTAD2, SGK1, SGK3, SIGLEC10, SLC2A6, SLC44A2, SMDT1, SNX6, SNX9, SOD1, SORL1, SPAG9, SPN, SRSF5, STAT1, STAT2, STK17B, STXBP2, SYAP1, SYTL1, TAGLN, TAGLN2, TALDO1, TAMALIN, TCF7L2, TESC, TFEC, TFRC, TIMP1, TLE3, TMC6, TMEM154, TMEM176A, TMEM176B, TNFAIP2, TNFSF10, TNFSF13B, TOMM7, TSTD1, TUBA1A, TUBA1B, TUBB, TYMP, UBE2D1, UNC119, USP15, UTRN, VCAN, VMP1, WDR74, XAF1, YBX1, ZBTB1, ZBTB43, ZBTB7A, ZNF703
Column: mmc2.xlsx-Classical_Mo_-_cluster_VI-Table_S1_Markers_for_identification_of_single_cell_clusters_and_markers_differentially_expressed_with_obesity_at_T3_Related_to_Figure_3

Genes (215): ADAM17, AHR, ANKRD28, ANPEP, APOL3, AREG, ARPC5, ARRDC3, ATF4, ATP13A3, ATP2B1, ATP6V1G1, B3GNT5, BCL2A1, BCLAF1, BTN3A2, BZW1, C12orf57, C5AR1, CALM2, CARD19, CCL3, CCL3L1, CCR2, CD44, CD52, CD74, CD83, CEBPB, CES1, CHMP4B, CHMP5, CRIP1, CSF1R, CSRNP1, CST3, CTNNB1, CWC25, CX3CR1, CXCL2, CXCL8, CXXC5, DAPP1, DDX21, DNAJA1, DNAJC15, DNTTIP2, DUSP6, DYNLL1, DYNLT1, EAF1, EEF2, EGR3, EHD1, EHD4, EPSTI1, EREG, ETF1, ETS2, FCGR3A, FGL2, FOS, FOSL2, FOXO3, FRAT2, G0S2, GADD45B, GBP1, GBP4, GBP5, GCA, GGA1, GIMAP1, GIMAP4, GIMAP7, GLRX, GPR183, HBEGF, HIF1A, HLA-A, HLA-DMB, HLA-DPA1, HLA-DPB1, HLA-DQA1, HLA-DRA, HLA-DRB1, HLA-DRB5, HP, ID1, ID2, IER2, IER3, IFI16, IFI44L, IFI6, IFIT2, IFIT3, IFITM3, IFRD1, IKZF1, IL1B, IRF1, IRF2BP2, ISG15, JARID2, JMJD1C, JUN, KDM6B, KLF10, LEPROTL1, LGALS2, LMNA, LY6E, MAFB, MAP3K8, MAPK6, MCL1, MEF2C, METRNL, MIDN, MIS18BP1, MNDA, MS4A7, MT2A, MX1, MYADM, NAGK, NAMPT, NBPF19, NFIL3, NFKBIZ, NLRP3, NRIP1, OAS1, OAS2, P2RY13, PARP14, PER1, PHLDA1, PIM3, PLAAT4, PLAC8, PLAUR, PLIN2, PLK3, PPIF, PRMT2, PSMA4, PSMB9, PSME2, PTCH2, PTGER2, RAB1A, RASGEF1B, RBX1, RFLNB, RGCC, RHOB, RIOK3, RIPK2, RIPOR2, RPL8, RPS10, RPS26, RRP12, S100A12, SAMD4B, SAMD9L, SERTAD1, SGK1, SLA, SLC15A3, SLC2A3, SLFN5, SMDT1, SNX6, SP110, SPAG9, SREK1, SRGN, STAT1, STAT2, STK17B, STX7, TAGLN2, TAMALIN, TAP1, TFEC, THBD, THBS1, TKT, TLE3, TLR2, TMEM170B, TMEM176A, TMEM176B, TNFSF10, TNFSF13B, TNNT1, TOMM7, TREM1, TUBA1A, TXNIP, UBALD2, UBE2J1, UBE2L6, UPP1, USP12, VIM, WDR74, WSB1, XAF1, ZBTB43, ZBTB7A, ZNF706
Column: mmc2.xlsx-Classical_DEG-Unnamed_0

Genes (116): ABRACL, ARL4C, ARPC1B, C3, C3AR1, CD300E, CD52, CD63, CD81, CDK4, CDKN2D, CHMP4B, CRIP1, CTSC, CX3CR1, CXCL8, CXCR4, DDIT4, DNAJA1, DNAJC15, DSTN, DUSP1, DUSP5, DUSP6, DYNLL1, EIF5A, ELP2, EPSTI1, ETS2, FAM133B, FCGR3A, FCGRT, FOS, FOSB, G0S2, GBP1, GBP4, GBP5, GCA, GIMAP1, GIMAP4, GIMAP7, GIMAP8, GLUL, H4C3, HLA-A, HLA-DRB1, HLA-DRB5, HMOX1, HSP90AA1, HSPA1A, HSPA1B, HSPA8, IER2, IFI16, IFI44L, IFI6, IFIT2, IFIT3, IFITM1, IFITM2, IFITM3, IRF1, ISG15, JUN, JUNB, KLF4, LILRB1, LITAF, LPL, LSM6, LYSMD2, MAP3K8, MARCKSL1, MNDA, MS4A4A, MS4A7, MT2A, NAAA, OAS1, OTUD1, PARP14, PIM3, PLAUR, PLSCR1, POU2F2, PSMA2, PSMB9, RABGAP1L, RHOB, RPL27A, RPL36A, RPL8, RPS10, RPS16, RPS26, RSRP1, SAMD9L, SLAMF7, SMCO4, SMDT1, SOD2, SQSTM1, STAT1, STAT2, SVIL, TAP1, TMEM176A, TMEM176B, TNFSF10, TNFSF13B, TOMM7, VAMP5, VMO1, WSB1, XAF1
Column: mmc2.xlsx-Nonclassical_DEG-Unnamed_0

Paper: PMC8233196 (part 4 of 5)
